Paper: PMC7381205
Source: Rummagene, which extracts columns of genes from supplementary tables. Genes are given as human symbols even where the study used another organism, and not in the table's order.

Column: fgene-11-00678.nxml--Gene
Caption: clinical outcomes of CI may be influenced by the genetic etiology underlying hearing loss (**Table 1**)  Genotype-phenotype correlation and cochlear implantation outcomes in most common causes of Non-Syndromic DeafnessACTG1CDH23*CHD7PJVKGJB2LOXHD1MYO15AMYO6MYO7A*PCDH15OTOFSLC26A4*TMPRSS3
Genes (10): ACTG1 CHD7 GJB2 LOXHD1 MYO15A MYO6 OTOF PCDH15 PJVK TMPRSS3
